Paper: PMC11772752
Source: Rummagene, which extracts columns of genes from supplementary tables. Genes are given as human symbols even where the study used another organism, and not in the table's order.

Column: 41598_2025_86556_MOESM1_ESM.docx-1-Mutated_Gene
Genes (20): ZFHX3, ERBB3, PTEN, PTPRD, TBX3, TP53, GATA3, RUNX1, ATM, FOXA1, KMT2C, PRDM1, PIK3CA, ARID1A, KMT2D, ARID2, NF1, CDH1, ERBB2, FLT4

Column: 41598_2025_86556_MOESM1_ESM.docx-1-Gene_Amplifi_-cation
Genes (20): MYC, HOXB13, SPOP, NBN, PRKAR1A, BRIP1, FGF3, RARA, FGFR1, CDK12, RAD21, ERBB2, MCL1, RNF43, RAD51C, CCND1, FGF4, CD79B, PPM1D, FGF19
